Paper: PMC12042533
Gene lists read by software from the paper's tables and supplementary files (Rummagene). Names were converted to human gene symbols, whatever the organism studied; row order is not kept.

Column: 12864_2025_11620_MOESM2_ESM.xlsx-TS4-Unnamed_2
Genes (22): NAT2 VKORC1 SULT1A1 SLC10A1 ADH1B ADH6 CHST5 SLC28A1 PRSS53 ALB CYP2C19 SLC22A11 CYP11B1 SLC28A2 CYP1B1 ADH4 ABCG2 CHST3 CYP2D6 ADH5 CYP4Z1 SLC22A13

Column: 12864_2025_11620_MOESM2_ESM.xlsx-TS5-Unnamed_2
Genes (90): PON3 EPHX1 CYP4F8 ALDH2 SLC22A5 ABCB11 ADH6 ABCC4 SULT1B1 CYP2D6 GSTA3 ADH1B SLC7A7 QPRT SLC15A1 CYP8B1 SLC22A4 ADH5 SLC28A1 SLC22A13 SLC22A11 GSTA5 UGT2B15 CHST11 SULT1C4 FMO3 ABCC3 CYP2C9 CYP3A4 UGT2B4 CYP4F11 NAT2 CYP11B2 EPHX2 SLC22A2 CHST3 MAT1A UGT1A1 TYMS GSTM3 CYP2E1 SULT1A1 CHST1 PGAP3 XDH CYP1A2 CYP4Z1 SLC7A8 ADH4 SLCO1B1 SLC22A12 ABCG2 UGT1A6 CYP3A5 CYP51A1 ALB SLC22A14 ABCC5 SULT2B1 CYP2C19 SLC5A6 ABCG1 CYP11B1 CYP2C18 CYP1B1 TPSG1 SULT1A2 ABCC2 SULT1E1 SLC28A2 CHST2 CYP4F2 SLC22A1 ARNT CHST5 CYP4F12 CYP2A6 ALDH3A1 SLCO1A2 CYP24A1 SLC10A1 PRSS53 ADH1A CYP2B6 CHST10 SLC7A5 VKORC1 CYP4B1 CYP26A1 UGT1A7
